Paper: PMC5528660
Source: Rummagene, which extracts columns of genes from supplementary tables. Genes are given as human symbols even where the study used another organism, and not in the table's order.

Column: MOL2-9-422.nxml--Gene_symbol
Caption: mutation status and nine additional genes that showed borderline associations (P adj < 0.15) (**Table 4**)  List of the genes from the region whose expression was associated with overall survivalLowerSLC22A2ARID1BSLC22A3SAMD5GRM1TAB2PPIL4TIAM2AKAP12GTF2H5ULBP1SASH1SHPRH
Genes (13): ULBP1, TAB2, SHPRH, SLC22A3, GTF2H5, PPIL4, SAMD5, SASH1, TIAM2, ARID1B, AKAP12, GRM1, SLC22A2
